Paper: PMC8709169
Gene lists read by software from the paper's tables and supplementary files (Rummagene). Names were converted to human gene symbols, whatever the organism studied; row order is not kept.

Column: polymers-13-04373.nxml--Sample
Caption: The complete design matrix and response values of compressive strength are given in **Table 6**  Design matrix and response value for the compressive strengthS1S2S3S4S5S6S7S8S9S10S11S12S13S14S15S16S17S18S19S20S21S22S23S24S25S26S27S28S29S30
Genes (18): FAU, PSMD1, RPS13, RPS15, RPS16, RPS17, RPS18, RPS19, RPS20, RPS21, RPS23, RPS24, RPS25, RPS26, RPS27, RPS28, RPS29, RPS5
